Source: Rummagene, which extracts columns of genes from supplementary tables. Genes are given as human symbols even where the study used another organism, and not in the table's order.

Genes (20): CCL11, CCL2, CCL20, CCL21, CCL3, CCL4, CCL5, CCL8, CCR1, CDC42, CXCL16, CXCL2, CXCL3, CXCL5, CXCL8, GRB2, GRK6, NFKB2, RAP1B, RHOA
Column: 41598_2022_17111_MOESM3_ESM.xlsx-M2_chemokinesignaling-Gene_abbreviation
Caption: M2 stages (Supplementary file 2). No GO terms were under-represented. With regards to the M**3**  Supplementary Information 3

Genes (24): CCL2, CCL20, CCL5, CXCL3, CXCL5, DNM1L, FOS, IL1B, IL6, JUNB, MAP2K1, MAP3K7, MAPK1, MMP14, MMP3, MMP9, PTGS2, RPS6KA4, SELE, TNF, TNFAIP3, TRADD, TRAF5, VEGFC
Column: 41598_2022_17111_MOESM3_ESM.xlsx-M2_TNFsignalingpathway-Gene_abbreviation
Caption: M2 stages (Supplementary file 2). No GO terms were under-represented. With regards to the M**3**  Supplementary Information 3

Genes (9): CREB5, CSF1, CX3CL1, CXCL12, EDN1, NOD2, PIK3R1, RPS6KA5, VEGFD
Column: 41598_2022_17111_MOESM3_ESM.xlsx-M2_TNFsignalingpathway-Gene_abbreviation_1
Caption: M2 stages (Supplementary file 2). No GO terms were under-represented. With regards to the M**3**  Supplementary Information 3

Genes (22): AURKA, BUB1, CALM1, CALM2, CALM3, CDC20, CDK1, CDK2, CPEB2, MAPK1, MAPK14, PKMYT1, PLK1, PPP1CB, PTTG1, RPS6KA1, RPS6KA3, SGO1, YWHAE, YWHAG, YWHAQ, YWHAZ
Column: 41598_2022_17111_MOESM3_ESM.xlsx-M2_oocytemeiosis-Gene_abbreviation
Caption: M2 stages (Supplementary file 2). No GO terms were under-represented. With regards to the M**3**  Supplementary Information 3

Genes (9): AKR1C3, COMT, CYP11A1, CYP17A1, CYP1A1, HSD17B12, HSD17B7, HSD3B1, STS
Column: 41598_2022_17111_MOESM3_ESM.xlsx-M1_steroidhormonebiosynthesis-Gene_abbreviation_1
Caption: M2 stages (Supplementary file 2). No GO terms were under-represented. With regards to the M**3**  Supplementary Information 3

Genes (56): ABCF2, AGL, APRT, ASPM, B3GLCT, BIRC5, CCNYL1, CDKN3, COL8A1, DDX3X, DESI2, DGAT1, DNAAF11, DUSP18, E2F8, ENY2, ESCO2, EXTL3, FADS2, FCGR3A, HSPBP1, IGSF3, ISG20L2, KLHL11, KNL1, LAGE3, LRRC45, MCM2, MCMBP, MTRF1, NAA50, NCAPH, NDC80, NPM1, NREP, NUSAP1, NUTF2, PA2G4, PILRA, PKMYT1, PNO1, PRMT3, PSRC1, PTPRR, S100A5, SEPHS1, SHCBP1, SLC35E3, SSRP1, STK10, STK39, TOP2A, TPD52, TPM3, TPX2, ZYG11B
Column: 41598_2022_17111_MOESM5_ESM.xlsx-UP_Uniqueacute_M1-symbol; 41598_2022_17111_MOESM5_ESM.xlsx-UP_Uniqueacute_M2-symbol
Caption: stages (Fig. 3b). Amongst the most upregulated genes were the pro-inflammatory molecules IL6 and CXCL**5**  Supplementary Information 5

Genes (120): AIMP2, AQP5, ARHGAP4, ARPC5L, ASRGL1, ATOX1, ATP6V0E1, ATP6V1B2, ATXN10, B3GNT5, C6orf132, CACNG4, CAMK2A, CAP1, CAPRIN2, CASP14, CD24, CHI3L2, CKAP4, CSTB, DEGS2, DHX32, DSC3, DSG1, EFL1, EIF1AX, EN1, ENDOD1, EPHB3, EPS8L2, ETV2, ETV3, FAM81A, FBXO45, FLVCR2, GLTP, GSTA1, GYG1, HABP4, HEBP2, HERC3, HSPB8, IFI27, IFNLR1, IL36A, IL36G, IVNS1ABP, KBTBD2, KLC3, KLHL18, KLK13, LPO, LYPD3, MAP2, MAPK13, MARK4, METRNL, MRPS25, MSMO1, MXD1, MYL6, NFKBIZ, NME1, NT5C2, OTUB2, PCSK1N, PERP, PEX11A, PIAS2, PKP4, PLCD1, PLS3, PPP1R2, PPP2R5A, PRSS27, PSORS1C2, PXK, RALGPS2, RASSF5, RBKS, RCOR1, RHOA, RND3, SACK1B, SACK1G, SARS1, SEPTIN8, SERPINB13, SERPINB8, SEZ6, SHB, SLC25A25, SLC30A1, SLC44A3, SLC52A3, SLURP1, SMOX, SORD, SPRYD7, STARD10, STK38L, STRN, SUCO, TM4SF1, TMEM125, TMEM14A, TMEM54, TNNC1, TOR1AIP2, TRAF3IP2, TUBA1A, TUBG1, UBE2M, UCHL3, VSIR, WDR47, WFDC5, YME1L1, ZDHHC13, ZDHHC21
Column: 41598_2022_17111_MOESM5_ESM.xlsx-UP_Uniquechronic_M3-symbol; 41598_2022_17111_MOESM5_ESM.xlsx-UP_Uniquechronic_M4-symbol
Caption: stages (Fig. 3b). Amongst the most upregulated genes were the pro-inflammatory molecules IL6 and CXCL**5**  Supplementary Information 5

Genes (220): AATF, ADAM9, ADORA2A, AFAP1, AOPEP, APOL3, APOO, ARHGAP27, ARL1, BMP1, C1QTNF3, CALU, CANT1, CASS4, CBFB, CCL3, CCL5, CCN4, CD27, CD300A, CD300H, CDC6, CDH11, CDYL2, CENPH, CENPP, CENPT, CHAF1B, CHRNA3, CLDN15, CNKSR1, COL11A1, COL5A1, CP, CPSF6, CSK, CTSV, CTSZ, CXCR1, CYTH4, DDX19B, DENND3, DHCR7, DKKL1, DNAJA1, DNASE1L3, DOCK4, DPP3, DSE, EAF2, EFR3B, EHD3, EIF4EBP1, EMD, ENTPD3, EPDR1, EPGN, ETS1, FABP7, FAM131C, FAM229A, FAS, FBXW2, FEN1, FERMT3, FLNB, FOSB, FOXP4, FUNDC1, GAREM1, GGCX, GJC1, GLIPR1, GMFB, GNAI1, GNAI3, GPCPD1, GPR171, GPR18, GRK6, GRWD1, GSTO1, HAUS1, HAUS7, HCCS, HIVEP3, HSD11B1L, HSP90B1, HTR2A, HYOU1, IGSF6, IL17F, IL23A, IL2RG, INPP5A, IRAK1, ITGB1, KCNT1, KDELR3, KDR, LAPTM5, LARP4B, LETM1, LIPG, LRRC8C, MAP3K7CL, MAP3K8, MAPK8IP1, MASP1, MAST2, MCM6, MEOX1, MIEN1, MMACHC, MOB3A, MRPL12, MRPS10, MTCL1, MX2, MYBBP1A, MYBPH, MZB1, NANP, NCAPD2, NCBP2, NEIL3, NFE2, NKAIN1, NOS2, NOS3, NRG1, NUP160, NUS1, OLFML2B, PARP14, PARPBP, PARVA, PAX3, PCGF3, PDLIM1, PDXK, PFKFB2, PFKFB3, PIMREG, PKP2, PLD2, PLSCR3, POLD1, POLR3B, PRAG1, PREX1, PRKCD, PRRC1, PSTK, PTPRE, PXDN, RAB27B, RAB31, RAB7A, RCC1, RECQL4, RFK, RHNO1, RIPK3, RNASET2, RNF24, RSL1D1, SBNO2, SEC23B, SELP, SERPINH1, SFRP2, SFRP4, SGMS2, SLC20A1, SLC2A3, SLC2A6, SLC39A14, SLC9A1, SMTN, SPON2, SPX, SRA1, STAM, STC1, STC2, STK17B, SULF1, SYTL2, TBC1D2, TCEAL8, TIMM8A, TIMM9, TINAGL1, TMED10, TMEM119, TMEM126B, TMEM156, TMEM98, TNC, TNFRSF6B, TNFSF18, TOP1, TRA2B, TRAPPC9, TREM1, TRIB3, TRIM6, TSPAN9, TSSK3, TTI2, UBE2E1, UPRT, USP18, USP35, VCAM1, VCAN, VEGFC, VOPP1, WDHD1
Column: 41598_2022_17111_MOESM5_ESM.xlsx-UP_UniqueM4_1-symbol
Caption: stages (Fig. 3b). Amongst the most upregulated genes were the pro-inflammatory molecules IL6 and CXCL**5**  Supplementary Information 5

Genes (64): ADAT2, AKAP13, ALDH5A1, AMN1, ANO10, CCDC77, CD52, CRYAB, CSDC2, CYP1A1, D2HGDH, EBF2, EFNA3, ELAC1, ELMOD3, EPS15L1, ERBB2, FAM222A, FAM229B, FEZ1, GABBR1, HAUS5, HIVEP1, IQANK1, ITGBL1, LAPTM4B, LRP5, LTBP4, LTC4S, LY6E, MORN4, MYSM1, NOD2, NOP53, PALM, PCSK4, PDE4DIP, PDE9A, PDGFRL, PLEKHA7, RRAGD, RTN3, RUSC2, SARAF, SEMA6A, SH2D4A, SLC2A4, SLF1, SORBS1, SPART, STAT5A, TCAP, TMEM205, TMEM45A, UCHL1, ULK1, UNC5B, UPK3B, URGCP, VPS26C, ZNF202, ZNF32, ZNF618, ZNF771
Column: 41598_2022_17111_MOESM5_ESM.xlsx-DOWN_Uniqueacute_M1-symbol; 41598_2022_17111_MOESM5_ESM.xlsx-DOWN_Uniqueacute_M2-symbol
Caption: stages (Fig. 3b). Amongst the most upregulated genes were the pro-inflammatory molecules IL6 and CXCL**5**  Supplementary Information 5

Genes (122): ABCA6, ACKR1, ACSS1, ACTG2, ADAMTSL4, ADD3, ANGPT2, ANKRD27, ARHGEF25, ARSK, ATF3, ATP11C, BMX, C4BPA, CA4, CBX6, CBY1, CCDC9B, CD200, CHPT1, CLDN5, CLU, CMYA5, CPED1, CPNE8, CRAT, CRIM1, CSPG4, CYFIP2, CYP26B1, DPYSL2, EFNA4, FAM13C, FGF10, FGF2, FIBIN, FLNC, GNE, GNPTAB, GOLGA7B, GRIA3, GSTT1, HOXA7, HSD17B11, HSPB2, ITGB3, JDP2, KIF27, LCAT, LRATD2, MALT1, MAOA, MEDAG, MERTK, MSANTD2, MYLK, MZF1, NEDD4L, NEK6, NKIRAS1, NOSTRIN, NPAT, NPDC1, PCDH18, PDE4A, PDE6D, PDLIM3, PDLIM4, PHF1, PHLDB1, PKN1, PLA2G2F, PLCXD3, PLTP, PMP22, POGZ, PPARGC1A, PPP1R14A, PRG4, PRKAB1, PRKAR1B, PRPSAP1, PTCH2, PTGDS, RAB15, RAB27A, RBM38, RBP4, RILP, ROGDI, RRAD, RTL5, S1PR1, SENP7, SEPTIN6, SERPINE2, SERPING1, SHROOM1, SLC1A3, SLC25A23, SLC43A1, SMARCD2, SNAPC4, SOD3, SPTBN1, SRD5A3, SYNE1, TACC1, TBXA2R, TCAF1, TCF7L2, TJAP1, TMEM200B, TMEM260, TTC28, UGT1A1, WDR59, ZEB2, ZMYM4, ZNF263, ZNF624, ZNF784
Column: 41598_2022_17111_MOESM5_ESM.xlsx-DOWN_Uniquechronic_M3-symbol; 41598_2022_17111_MOESM5_ESM.xlsx-DOWN_Uniquechronic_M4-symbol
Caption: stages (Fig. 3b). Amongst the most upregulated genes were the pro-inflammatory molecules IL6 and CXCL**5**  Supplementary Information 5

Genes (329): AADACL4, ABCB9, ABCC11, ABHD10, ABHD4, ACAD10, ACAD11, ACADSB, ACO1, ACP3, ACP6, ADAMTSL3, ADNP2, AFTPH, AGRN, AGTPBP1, AHNAK2, AKR7A2, ALOX12B, ALOX5AP, ANAPC2, ANGPTL4, ANKRD35, ANKRD65, APLF, APPL2, APTX, ARHGEF19, ARL4A, ARL6, ARSL, ASAP1, ASB2, ASCC1, ATP2B2, ATP4A, ATP6V0A4, ATXN3, AUH, AVL9, BCKDHB, BCL11B, BCO2, BFSP1, BLTP1, C2CD3, CA13, CA6, CABIN1, CALY, CASZ1, CBLIF, CCDC120, CCDC190, CCDC66, CCL24, CCL27, CELF4, CENATAC, CEP290, CIRBP, CNKSR2, CNST, COP1, COX4I2, CRCT1, CRISP3, CRPPA, CSNK1G1, CX3CL1, CXCL9, CYP4F2, CYSRT1, DBT, DCAF15, DDRGK1, DESI1, DLK2, DMKN, DMTF1, DNASE1, DOCK11, DPY19L4, DUSP28, E4F1, EFEMP1, EFS, EIF4E3, EMP2, ENDOU, ENO4, ENOSF1, EPG5, EPS8L1, ERCC6, ERMARD, FADS6, FAM149A, FANK1, FBXO32, FGFR1, FMN1, FNDC4, FOXO1, FOXP2, FRMPD1, FSD1L, FUT6, FUZ, GABARAPL2, GATD3, GFRA3, GFRA4, GGH, GGT6, GLI3, GNAO1, GPM6A, GPR37, GRAMD1C, GSDMA, HACL1, HAND2, HBP1, HEATR5B, HECTD4, HINT2, HIRIP3, HMGCS2, HOPX, HOXC13, HOXD11, HP, HSPA1L, HYI, IDH1, IFT56, IKZF2, INO80D, INPP5K, IQCB1, IRX1, IRX5, JAKMIP3, JMY, KAT6A, KAZALD1, KCNK2, KCNK7, KDM3B, KDM7A, KERA, KIAA0408, KIFC3, KLK14, KLK5, KMT5B, KRT2, KRT78, KRT80, LIPH, LIPN, LRAT, LRRC24, LRRIQ1, LY6G5B, LYPD5, MACROD1, MAFF, MAP3K14, MBTD1, MBTPS2, ME1, MECP2, MLXIP, MOB3B, MPPED2, MSRB2, MTOR, MTUS2, MYCL, MYO9A, N4BP3, NCKAP5, NDNF, NEK1, NEK3, NFAT5, NKD1, NPR1, NRG4, NT5E, OFD1, OGN, OS9, OTOP1, OTULINL, OXR1, PCDHAC2, PCNT, PCP4, PDE5A, PER2, PEX5, PHYKPL, PIGL, PIGP, PIKFYVE, PLLP, PLXDC1, PNLDC1, POU3F1, PPFIA3, PPIP5K1, PPM1D, PRR15, PRRT1, PRUNE2, PTGS1, PTH1R, PWWP2A, QPCT, QRFPR, RALGAPA2, RBM48, REEP6, RHBDD1, RIN2, RNF128, RNF146, RNF169, RNF180, RNF43, RPIA, RPRD2, RSBN1, RSPO1, RUNDC3B, S100A7, SDCBP2, SDR9C7, SENP1, SENP2, SEPTIN4, SERPINA12, SFI1, SFRP5, SFXN5, SHLD2, SHPK, SIN3A, SLC16A13, SLC25A32, SLC31A2, SLC36A2, SLC37A4, SLC38A3, SLC39A6, SLC45A4, SLC46A2, SLC6A2, SMAD9, SMARCA2, SMOC1, SMPD2, SMPD3, SNAI3, SNX29, SORL1, SOX10, SPIDR, SPINK5, SPINK7, SPTLC3, STAB2, STAU2, STK36, STMN2, STOX2, STRIP2, STXBP5L, SUSD4, TAB2, TAF1C, TBC1D32, TENM1, TFEB, TLR3, TMEFF2, TMEM278, TMEM86A, TMOD1, TMTC1, TMUB2, TP53I13, TPRG1, TRABD, TRIM24, TRIM63, TRMT9B, TRPV6, TSHZ1, TSHZ2, TSPAN4, TULP2, TYRO3, UBE2T, UBN2, UBXN7, USP20, USP30, USP53, VPS37D, VPS9D1, WDFY3, ZAR1L, ZBTB4, ZBTB41, ZFP57, ZFP62, ZFPM2, ZNF226, ZNF283, ZNF287, ZNF345, ZNF366, ZNF548, ZNRF3, ZPBP
Column: 41598_2022_17111_MOESM5_ESM.xlsx-DOWN_UniqueM4_1-symbol
Caption: stages (Fig. 3b). Amongst the most upregulated genes were the pro-inflammatory molecules IL6 and CXCL**5**  Supplementary Information 5

Paper: PMC9388621 (part 5 of 5)
